Paper: PMC9213827
Gene lists read by software from the paper's tables and supplementary files (Rummagene). Names were converted to human gene symbols, whatever the organism studied; row order is not kept.

Column: mmc2.xlsx-Summary_DEGs-Control_vs_FC
Caption: Table S4. DEG result, related to Figure 5. All identified differentially expressed genes (DEGs) between treatment groups reported alongside their log foldchange (logFC), log counts per million (logCPM), F-statistic (F), p-value and false discovery rate (FDR)
Genes (98): RAD51AP1 SERPINA1 SIGLEC10 H2AZ1 HEBP1 TXNRD1 CHI3L1 TYMS ME1 NUSAP1 SLC5A3 AIF1 OSGIN1 MT1H TSPAN7 TMEM106C ABCC1 MT1F PDIA6 CYP1B1 SLC7A7 MARCO S100B GSN SPINT2 CDKN1A SMIM15 SQSTM1 PDIA4 AK8 PPM1N UBE2C EZH2 F13A1 MMP9 VSIG4 TXN GATM ABCG2 TALDO1 MT1M TNFSF13 CCL15 CENPM PDIA3 GINS2 HMOX1 GLRX ALOX5AP HAAO RETN TK1 PCLAF CASK C1orf21 MT1X RNASE6 FCGR3A EIF5 NFAM1 TKT RRM2 ACOT13 SLC7A11 PRDX1 NCAPH RASSF4 SFXN2 RMI2 ABCB6 STMN1 PGD CALR TDP2 CDK5RAP2 ASF1B MS4A4A MT1A TSPAN4 SLC48A1 SCPEP1 ENTPD1 RAB5IF HSP90B1 ALOX5 NQO1 GPC4 PTPRE CDK1 CLSPN SRXN1 EBI3 MT2A PIR MT1E TCF19 SOD1 AURKB

Column: mmc2.xlsx-Summary_DEGs-Control_vs_IFNg
Genes (1594): CUTA HSPE1 KIF13B RNF19B IL15RA CD180 RPS23 PSMA5 DNAJA1 BATF3 AP4M1 BST2 ASRGL1 RPN2 FGL2 PLD3 IL17RA MYL12A JMJD6 NQO1 EVI2B LRRK2 GIMAP2 DUSP5 SLC50A1 GPD1 GBP4 WDR91 CALM3 NT5DC2 SCO1 HCFC1 FCER1G FCMR POLB TMEM86A TPST2 CCDC88B EAF1 USP2 PSMB10 TRAF2 AK2 LIMK1 SFXN2 P2RY12 KRT10 DDX23 GLMP H4C3 CDC42SE2 RPL3 TMEM140 HS2ST1 SECTM1 HCAR3 APOL2 TMBIM1 FEM1C SLFN5 BTN3A2 PFKP CCDC28A ANPEP GPR132 ABCF1 KCNAB2 TAP1 STMP1 EIF5A PSME1 CERS2 TESC HK2 ZFTRAF1 CLSPN BIRC5 ARG2 ABCC5 CNIH4 TMEM107 PTPRJ ACP5 RPL31 FUCA1 MNDA DUSP10 IL32 UBL7 FLYWCH1 BEX3 PYGL KANK2 VAMP5 TSPAN4 FAS TOX4 PSMB6 HIGD1A EGFL7 ATG16L2 SERINC1 CD9 NAAA NME1 CMPK2 CCL15 PLAUR ACTG1 ISOC2 PRKCA TUSC2 GNG7 PCLAF PRDX1 CDK5RAP2 SCAMP3 GCNT1 LGALS1 APOBEC3G CTNS RPL21 IRF2 DMAC1 ZFP36L1 PXN AP1B1 CA11 HILPDA UBE2F TAX1BP3 C3AR1 AARSD1 SNX20 EEPD1 ABCC3 HRH2 FXYD2 MBP PCNT RAB32 POU2F2 RPL8 MOB4 RPA1 IFIT2 LPAR6 HPSE RIN2 TMEM14B TXN OTOA UBXN4 PSAP PHF11 TOP2B SMPDL3A CD28 NAGK NOL7 RRM2 P2RX7 ABCA1 EMC9 EIF3F TNFAIP2 SELENOS PTPN6 PIGY CDIP1 ITGB1BP1 RFC4 ASCL2 IL3RA SLC75A1 RPL11 SP110 GBE1 FYB1 SERPING1 SCIMP KLHDC8B TCF19 IFITM1 CTDSP1 EIF2S1 OAS1 CEBPD CPM RAB7A LYPD5 ALAS1 CLEC10A ZC3H12A TBC1D17 PRMT1 CYP27A1 MCFD2 TMIGD3 OCSTAMP IL1B CALCOCO1 SLC30A7 SLC5A3 SPC25 GSTP1 LAT2 MESD EIF4EBP1 STK40 MERTK MGAT4A AKIRIN2 ACP2 MAF ARID4A RBCK1 SDE2 APOE ARV1 RHOU INHBA ANKS1A DHX58 SPTLC2 GIMAP4 CHIT1 MILR1 CXCL8 PTGR1 NAA20 SLAMF7 SWAP70 RPS17 ISOC1 DEF6 HSP90AB1 IQGAP1 C1QB CRYBB1 KLHDC3 TLR5 RNF141 RAPGEF2 DPEP2 TMSB4X GRPEL1 F11R LCP2 CBR3 CD99L2 SPINT2 NUP93 DVL2 SPECC1 SUMF1 NUDCD1 MDH1 HS3ST1 SMC4 PGA3 ASF1B EMC7 FYTTD1 DDX60L RPL7A NFKBIA BLVRB SERTAD1 ETV7 GLRX CTU2 PSMB8 RALA GBP2 SMARCC2 TMEM45B PAQR8 IRF7 TCEAL9 RPL29 CDCA7L METTL1 PGA5 TREM2 LAPTM4A LIMK2 CD53 PISD U2AF1 TNFSF13B ADAP2 LPXN MPP1 ZFHX3 IL6 EIF3E BAK1 SLC25A28 RPL32 FBXO34 UROD SYNE1 CDC26 MAD2L1 CNOT8 DNAAF9 TTC9 GORASP2 BNIP3 PSMA4 MCMBP APOL4 LY86 MT2A STARD4 MTHFD1 CAMK1 CD14 MAGED1 BTK EPOP PLBD1 DENND1A MLKL APOO ANXA5 CYB5A STAB1 LYN CUL1 TRPT1 STAT1 EMP2 SYNGR1 C1S MTHFD2 HP1BP3 OLFML2B EEF2KMT SHFL CCL4L1 SLC25A4 EEF1A1 PTDSS1 MYD88 CEBPB PNRC1 TRIM21 STRADB ARMC9 C2 EDN1 AGTRAP RAB39A TSPAN17 UBE2L3 SLC31A1 OTUD4 KIF20B ATAD2 CCR1 NRP1 CHCHD4 TMEM37 HLA-DRB1 BCL2A1 CLCN7 FLT3LG CBR1 ARMH3 CTNNAL1 AIFM1 HLA-C PSMD9 COXFA4L3 VCAM1 HLA-DMA CHST11 CD99 THOC2 SRD5A3 EIF4A1 HLA-E CYBB NUDC INKA1 CD47 TIFA SH3BP2 MEF2D CCL4 C5AR1 MAP1LC3A THYN1 SLC35H1 SNRNP25 SSBP2 LPAR5 TNFSF10 TSLIG3C TNFAIP3 CSF1 RNF114 CNTLN SPSB3 CASP1 DIP2A BRAP TMEM218 EIF4A2 IFI35 LTBR LGALS3 SHMT1 ARMCX1 TNFSF15 IFIH1 PIM1 MX1 RMDN3 TMEM51 HS3ST2 PALM2AKAP2 S100A10 RNF115 ACAT1 MAPK3 HLA-DQB1 ABHD12 CPVL MYBPH HMOX1 PDK4 ARHGAP18 ITPRIPL2 ARHGEF10L RAB11A HLA-DPB1 DHRS9 EVI2A TPRG1L SLC66A3 GOSR2 MKI67 UBE2C TLE1 DHFR TIMP1 WWP1 ABCG1 LEO1 TMEM161A SRP19 ADI1 PSMB5 BOP1 PUM3 APPL2 PLXND1 HPRT1 NFKB1 B4GAT1 PCYT1A IFITM2 CEACAM21 RRS1 EIF4B IMP4 ACBD5 MYO5A SELENOP TANK PLK3 TNFAIP8 CHD6 UBE2S PNKD NBN IRF1 SLC7A8 BBX CD33 CDKN1A PFDN2 ENO1 CAPN2 IL31RA TMEM123 TAPBPL LRRC39 SLCO2B1 CNRIP1 RCL1 RNASEH2A RHEBL1 CCL3 CERS6 AHNAK CD163L1 MCOLN1 HDAC5 CIAO2B DISP1 HACD3 F13A1 UBC RAB42 SLC25A33 TSPAN3 IGFLR1 RALB FBXO9 MTSS1 NIP7 GSDMA GRIN3A DDX21 ETHE1 SH3BGRL3 P2RY14 HNMT FARP1 GGA2 MIIP HDAC2 RETN GBP3 CNOT10 PTCRA SCN9A IP6K2 NCOR1 MANF HLA-A SPI1 CTSO GNS BMAL2 RAB4B APOL3 PSMD14 ICAM1 AIFM2 CXCL1 APMAP PSMB1 ABHD14A NUMA1 GLIPR2 L3HYPDH ATF3 CLEC2B ERAP2 NUDT1 PLIN2 CD163 CD38 BDH2 POLR3H CDC20 HSP90AA1 TAP2 IL13RA1 CENPC SLC48A1 CD59 NSD2 DNMT1 DIAPH1 NEK6 SPHK1 OXA1L GPC4 NISCH MCUR1 PPAN MOB1A NINJ1 MYOF ABRAXAS2 SFT2D2 NFKBIE CCND1 SVIP GLUL GOLM1 HNRNPA3 CSF1R NMRK1 RBM25 CCL19 FLNA ABTB1 FDFT1 PSTPIP1 MAP4K4 S100A8 LILRB5 STAC ADAR IFT27 PIK3IP1 CCL4L2 RABEP2 ACER3 CD1D H2AC18 S100A13 DEXI CYP27B1 H2AZ2 PLAAT3 EML4 ADGRE1 OGFR DENND1B RPS12 RUNX3 CALHM6 SPPL2A TMA7 LXN VWA5A SCP2 ENOSF1 TBXAS1 LILRA6 IGFBP4 AP2A2 TNFAIP6 ITPKB ATP6V0D2 LYSMD2 PPA1 GART GPR82 COA5 ABHD16A PHF19 MPEG1 NOD2 DTNBP1 PCNX1 RPL23 DCPH1 VPS9D1 CCRL2 RABEP1 PSMF1 RAB24 NADK HMGN2 LPL IGF1 RELA GGTA1 UBE2N GSAP DRAP1 PDE4B CYBRD1 RNASE4 S100A9 GLB1 EIF1AY ALOX5AP ARHGDIB NFE2L3 GIMAP5 TMEM14C NUPR1 ITGB2 CD40 RNF145 EIF2B3 RGS10 TSPAN7 VRK2 WDR55 AP2M1 NSFL1C PSMC1 PTPA EPSTI1 IKBKE CPQ KPNB1 FADS1 RHBDD2 FAM13A ISG20 ACTR3 TMSB10 RUSF1 TSEN34 HIBADH MIA3 CDKN3 CCDC170 ZNFX1 FEZ1 SLC38A6 IFITM3 RSAD2 C1orf162 BTN2A2 RAB35 CLNS1A C19orf38 DSE C5orf15 LAP3 GATM AGPAT3 SDC2 STAT3 GIMAP6 GSDMD TACC3 ADRB2 PXMP2 GCLC FAM110B RB1 C4B_2 MORN2 RDH10 VMO1 RPS5 USP7 UBE2E2 FAM177A1 ITGAL NBL1 RNF24 ISCU HACD4 HAPLN3 GNPDA1 SESN1 IFNGR2 PLSCR1 EIF2S2 MGST3 PGAM5 HADH EIF2AK2 SNRPG XPO6 PSMA7 LRPAP1 NAMPT DNAJC2 SAT1 RIPK2 RAB9A STMN1 ADAM9 CHD3 AQP9 PLEKHF1 ERI1 CDK5 GRIPAP1 SLC8A1 RPS18 PVR CDK1 MAP1S NFKB2 MICB HLA-B IFI44L SPRING1 PPT1 BSG CYP1B1 SUB1 PFDN5 CENPF PSMA1 RNF213 WIPI2 PGK1 GNG10 C1orf54 ARRB2 MCM7 SBNO2 TMBIM4 SHISA5 ATG4C IL18BP EIF6 ATP13A2 HARS1 EHD1 SAR1A GIMAP7 PIM3 SLC1A5 TNF RPL34 CD48 TSC22D1 FRG1 GUK1 GAMT STT3A SIVA1 NINJ2 FNBP1 PSMC2 SERPINB8 IRF3 HLA-DRA HEG1 PLEKHA1 GNPTG PMM2 PSMA3 TSR1 LYPD1 TPRA1 TCN2 ABCG2 NECTIN2 TM6SF1 NAV1 HHEX TNIP1 CREB3 KIF5B SH3BP5 OSBPL9 PTPRC MRPL4 TMX4 RHBDF2 COA4 RAB20 EIF3D SDCBP TOP1 WBP1 SLC6A12 RILPL2 SLC37A1 KCTD17 HSPA4 JUP CRAT ABRACL TOP2A CD302 SPP1 PARVG RPS8 IFI27 GCH1 GAPDH CCL8 DECR1 IFIT3 CRTAP TBC1D15 STX4 TAGAP CXCL10 UBL3 PSMB4 GTSE1 RSU1 CCNL1 RTN3 TTC3 ADIPOR1 MCL1 PAXX TPCN1 AGPAT2 RILP FBXO7 RNF130 PDK2 CCL3L3 FCGBP ITPRIP MRPL27 RFK FAM241A PITPNA SNAP23 MRPL1 S100B STAMBPL1 AKR7A2 MKKS ADAMDEC1 CCDC47 IMPDH1 S100A12 CYTH4 CD320 LILRB2 CD72 ENG RMI2 CCNG2 XRN1 NCF1 RPL7 POMP IL1RN SNRPA1 SEPTIN6 CCL5 STEAP4 MMD SELPLG JAML CASP4 NAPA PRELID1 PAK1 PSMA2 CDC42SE1 UBE2Z SCRN1 HIRIP3 UBE2A SAP18 IER2 DAB2 SZRD1 DNAJB1 ARL4C GBP5 RPLP0 CYCS EEF1G SRC GOLIM4 CXCL5 ASCC3 REEP4 CTSK ERGIC2 TGM2 HLA-DQA2 OPTN CAPG MAX LY6E CASK IDO1 VKORC1 OAS2 SLC12A7 CHMP5 RAB5IF MRAS GAL3ST4 TBC1D12 GGT5 RPL14 SLC18B1 ANXA6 SMCO4 GPBAR1 HIF1A SERPINB1 TYMP RBM23 RHOQ FBLIM1 H2BC12 RWDD1 ARL16 CXCL11 PRDX6 SMC2 LGALS9 AFDN DDX60 PARP14 HLA-DPA1 RPS3 SLC31A2 OAS3 INSIG2 ERLIN1 TCEAL4 POLR2J2 PLGRKT NKIRAS2 SLC7A7 ADPRS PABPC1 TECR TUBA1A PPIF RPS3A TMEM109 KARS1 GAS6 SDC3 IDH2 PMAIP1 PIK3AP1 PTGR3 DAPP1 SSPN ATP5F1B PSME2 SGTA GLRX3 CCL13 NLRC5 PCBD1 HLA-F FGD2 INSIG1 RABAC1 SRI HRH1 PLEKHO1 CALCOCO2 FTH1 PTPN1 LACTB TLR8 PCGF5 PRMT5 SH2B2 HLA-DOA MIS18BP1 FGL1 RIDA SLC71A2 ADPGK UBD MMP9 QPRT MARCO LHFPL2 LST1 ACTR10 IGF2R CSF2RA MRC1 C1GALT1 XAF1 TFRC PLEK CTBP2 PSMD12 CTSH TPM4 IVD LRP1 RBM34 DSC2 CCL7 ADA PPA2 CDKN2C MRPL32 CSF2RB SPATA7 MVP RACK1 NCAPH AP2S1 STX10 NUSAP1 ESD TGFB1 NUP214 RPL13 PRC1 TMEM150A RBL2 HMGB2 ERG28 RPL13A ADRM1 PSMB2 CCT8 PLA2G4A SRGAP1 TMEM80 EIF3J ATP6V1G1 ZWINT WTAP CENPM CD83 RNASE6 CYB5R1 DENND2B P2RY13 HSD17B4 GPR183 TM7SF2 MS4A7 TRIM54 MAD1L1 PSMB3 ALDH9A1 STAC3 PTPRE CXCL9 FPR1 ACAD8 IFI30 EGR2 TK1 GNG2 DPYSL2 FXYD5 SOCS2 PHACTR1 TBC1D4 NEURL3 AP5B1 CMC4 SAMD9L NPL PDGFC ID3 CSNK1G1 MCM6 ANXA2 MED25 NR1H3 CFLAR TMT1A ZKSCAN4 GPX1 FLI1 CFB RPL10A ITPA RAB8B NRIP3 CSK RPL10 HSPA8 ATF6B ATG3 VOPP1 TMEM179B SEPTIN4 PRPF3 FCGR1A APOL6 EDNRB SQLE SSBP3 S100A4 EIF3C B2M BNIP3L RAD51AP1 C19orf12 DBNDD2 A1BG VNN2 NME6 H2AZ1 ACP3 IFNGR1 VDAC1 PILRA HLA-DQA1 LIMD2 APH1B ZNG1A SLC25A32 SYK TNFRSF14 S1PR1 CNPY3 SOCS3 CHID1 FBP1 SIDT2 CAMK2D ANAPC15 MOV10 ARID5A BORCS7 GRAMD4 PSMB7 IRF9 CFP MGLL RPL35A HAUS7 JADE2 C1QC RRAGC ADM IL4I1 GOLGB1 PLA2G4C HSD3B7 DRAM1 DNAJC9 RAB1A APLP2 CFH COQ2 NT5C ATP2B1 TIFAB HERC2 GPX4 PABPC4 PSMD13 TM2D2 YPEL3 EMG1 SERPINB9 LPCAT2 EBI3 CASP7 ARHGAP9 PSMD11 SCARB1 CRYL1 H2AJ BRK1 CENPU EIF4A3 STOM IL27 YPEL2 LYAR GGCX MCRIP1 GSTO1 EIF5AL1 CD74 GADD45B PRSS36 ILK SLAMF8 SMS B4GALT5 LMNB1 TPMT ATG7 UBE2L6 IFIT5 POLR3D FCGRT GTF2H3 BRD8 BTN2A1 FEZ2 ACTR6 DENND11 CCT2 BMF ENSA ATP6V1A NUCB1 RCSD1 NRP2 DNAJC15 FOXO3 RAB8A MTG1 BIRC3 RNF149 PEPD TXNDC12 CLEC4A FKBP3 TNNT1 HEXB CD200R1 BATF2 SEMA4A SFPQ PDCD4 CARD16 BAZ1A MT1E PSMB9 NRN1 TAPBP PSIP1 XPNPEP1 SUPV3L1 ALOX5 RBM8A FABP3 TRIM26 MAN2B1 TMEM243 PDIA3 VAT1 FAM241B PSMC3 MSRB1 TANGO2 HEXD CNDP2 TMEM165 MYO9B PON2 TNFSF14 PLP2 GALK1 ITSN1 TRIM14 TYMS ST3GAL5 NTAN1 EDF1 DESI1 CLEC4E CKAP2 PARVB SLC46A3 CD274 CSTB TRAFD1 USP15 VGLL4 SAMHD1 MED21 APEX1 FMNL1 CYRIB ITGAV SH3BGRL SNX17 CTNNBL1 RIN3 RPS6 ABHD2 ABI1 CXCR4 SSB TDP2 CEP15 DTX3L HK3 ACSL5 MSRA DYNLT1 CALML4 PRXL2B FAR1 ECM1 TUBG1 AAMP LILRB3 UCP2 SCPEP1 XKR8 MCOLN2 MS4A4A PTPN2 PARP10 CHCHD3 GSPT1 DRAM2 HLA-DMB KYNU SCARF1 ACSL1 SLC43A3 GADD45A SORT1 TLR1 PCYOX1 VDAC2 APOL1 TOR4A WSB1 AIMP2 FABP4 CYFIP1 PPARG NDUFA9 REXO2 PIK3R3 CYSLTR1 PDXDC1 ISG15 IL10RA NMI SULT1A1 EAPP BEX4 HERPUD1 SLC37A2 PRDX2 RPL26 BTF3 RPS4X HTR2B PSTPIP2 CCSER2 ARF3 ATP5MC2 KLF6 SQOR C3orf38 CD36 PLOD1 ROGDI NBPF1 HNRNPA1 SLC29A1 DHRS11 ELOVL5 CAT SNW1 ORAI3 CTDSPL EIF3L GPR84 CR1 CSTA PLK1 TIPRL LYZ TFEC MAGEH1 SDHB SIN3B GPR34 P2RY6 SRSF2 EMP3 MTF1 CEPT1 SCO2 SLC1A4 TSPAN13 TRIM22 NIBAN1 RCN1 PMP22 CHD1 GK DUSP23 GLIPR1 G3BP2 PIK3R6 STX11 RPL5 PML EPAS1 FCGR2B SSRP1 ZNF641 LGMN RAB10 DDX17 HOXB7 PAIP2 STEEP1 SYS1 TMEM106C GPNMB DOCK8 TLR2 ACAA1 PPM1N HYPK HMGB1 PSMA6 CARHSP1 CIITA TMEM170A PBXIP1 ANKRD22 KLHL24 PDCD1LG2 SLC38A7 ZNF385A VCP NOP16 NICOL1 CLIC1 MYL12B TPD52L2 RPL12 NOP2 SEMA4D PLAAT4 PLA2G12A SOD2 PWP1 MXD4 UQCRB MPC2 PINK1 ADGRE5 RRM1 FBXO17 SRSF3 JAK2 SNX2 ARRDC3 CCL1 GASK1B NOC3L STAT2 SUCNR1 GINS2 COQ8A HVCN1 FMNL2 DNASE2 RUFY3 ACE DNPEP WARS1 CUL2 COLEC12 PITHD1 RFTN1 SNX10 VSIG4 RNF181 FAM219B ZFP36 THEMIS2 GRB2 HSBP1 PSMD1 DEGS1 TMED3 VAMP8 AKR1B1 RRP1B BPNT2 RPL15 HNRNPA2B1 OPN3 RGL2 FBXW2 CCL2 GSTK1 GBP1 SNX5 SLC35E2B USP18 DLAT PRKCD HOMER3 TSPAN15 RFC2 FBXO6 MRPL9 HPGDS NUCB2 GIMAP8 ADORA3 AVPI1 AK1 SOCS1 NANS GPRC5B CCNB1 DENND4C NUB1 SARAF SCAMP2 FOLR2 SLC2A6 LAPTM4B LSM10 ATF5 KLF3 IVNS1ABP LGALS3BP TNFRSF1B PARP9 MARCHF9 ATP6AP2 HSD11B1 DPP4 SCARB2 EIF4EBP2

Column: mmc2.xlsx-Summary_DEGs-Control_vs_IFNg_FC
Genes (1907): TTC9 TBC1D4 HSPB1 GRPEL1 FLT3LG ADPRS DHRS1 PITPNA PIM1 PARP12 SPOCD1 NSUN3 FOXRED1 EDF1 IFNGR2 SCD ABTB1 PGAM1 NDUFA13 TSPAN10 COQ8A DTX3L SUSD1 STMP1 PARP14 RRS1 HNRNPR DPP7 AGPAT2 P2RY14 AIFM2 IL3RA ISG20 STEEP1 SLC35H1 UBE2Z NUP214 SHKBP1 RALB CTSK TK2 MARCO EDN1 MYDGF HIF1A UBC PGK1 TXN MSRB1 DRAP1 CR1 LAP3 MGST2 PSMC6 MCL1 RRP1B SLC37A2 VCP TNFAIP2 RAB7A CCL22 ASRGL1 CAPN3 IQGAP2 ZNG1A SRGN TMEM208 TMEM45B PSMB7 PGA3 IQSEC1 H3-3B ERAP2 DOCK8 MT1A DNPH1 SSB SUMF2 DPYSL2 SLC29A1 RPL35A SMARCC1 SH3BGRL3 NRP1 SMIM14 LY6E CXCL10 PFDN5 IL18BP AK1 ZPR1 FOXO3 PRELID1 TMIGD3 LRRC59 HPF1 SERPINB1 APOE SLC31A2 ARL5A DHRS12 NXF1 PRR5 TSLIG3A DLGAP4 RAB13 TAGAP TLR4 ADORA3 CLSPN SMCO4 IL15RA TNFSF13B C22orf39 SLC52A2 S1PR1 SNX5 SURF1 MILR1 TMEM14B TMEM107 RNF170 BDH2 TMEM126A GTF2H1 RIPK2 CCDC47 MAD1L1 GBP4 DNAJC9 MTO1 RNF114 CYRIB DDX46 GAR1 MAGEF1 NKIRAS2 MRPL3 PHACTR1 RHOU IMP4 EIF5AL1 FMNL2 VPS26C NUMA1 CORO7 GNB2 STMN1 BATF3 FGD2 ERP44 CHD6 MAF RPL13 DDX39A CFLAR GADD45B PEPD DSC2 REEP4 TNFSF13 JMJD4 GASK1B SLC38A7 AMFR RIT1 LPL FAM241B NAGLU RPS4X SUCNR1 ECM1 PDIA4 DHRS3 RPA1 DHRS4 ST6GALNAC6 ZNF358 MLEC MAP4K4 ADM POLB NFE2L3 MRPS12 DHFR TCF19 FDX2 RAP2A CPQ MGAT1 RTL8B RFC4 IFNGR1 RTN2 TRIM22 UBE2C SEMA4D TOP2B SERPINB9 HTATIP2 PYGL APOBEC3G AP4B1 SHISA5 MTHFD2 ADAP2 HRH2 HTR2B SPHK1 SNAP23 GPN3 SAR1A ZNFX1 LCP2 CD274 GNG2 USP14 NT5DC1 CA11 TMT1A NBDY PTPA TPM4 BRD2 GOSR2 GINS2 TP53I11 CPEB4 CDIP1 HSPE1 F13A1 BAK1 TNFAIP6 UBE2E2 UBE2N SYNGR1 CD9 GSN TMEM37 SCRN2 UBE2D3 EIF3M MCUR1 MLX ANAPC10 ACOT9 RABEP1 FBL VPS26B LMBRD1 ARHGAP18 LILRB3 NDUFA11 AIMP1 PSMA1 PAIP2 ABHD14A MTSS1 APIP MERTK DECR1 SCCPDH ITPRIPL2 NCF1 DNASE2 MMD ANAPC16 IFI27 DDX17 IVNS1ABP UROD APOL1 PRC1 COA5 CTDSPL IMPDH1 CD59 PDXDC1 MIIP DHRS11 APEX1 STK40 CYLD ATG3 EXOSC4 LMNB1 PMAIP1 UBE2K HDAC5 CD163 CNIH4 TOP1 ETFRF1 IVD TNNI2 FIP1L1 LACC1 MVP PDCD4 YPEL2 RHBDF2 CPVL GSAP HLA-DMB LYSMD2 RABL3 URM1 RCN2 NLRC5 MT1M TRAPPC1 DENND11 FEZ2 AIMP2 FLI1 LILRA6 PIR OCIAD2 RNF141 PIK3R6 MYO1F DLAT HLA-B RAB8A COA4 MTG1 LSP1 SLC12A7 SF3A3 COMMD6 PTP4A1 EMC7 COL3A1 TSPAN17 PTPN2 MAGEH1 RPS25 CHD1 RPL7 PSMD11 DAPP1 LRP1 SDC3 ADAR PLEKHO1 DEPP1 EIF2B4 MGST3 THEMIS2 PPIF PLSCR1 PELO PUM2 TYMP PML TRAF7 GSTA4 PSMD7 DEF6 HRH1 HCST B4GAT1 IER5L LILRB4 DYNLT1 ATG13 PSMB1 PARVB GSDME HMGB2 RAB20 GTSE1 OSGIN1 VAT1 ADRM1 NUDT15 SCIMP ETF1 MDH1 CENPU GANAB RIOX2 HVCN1 EIF3C KLF7 TFEC PLP2 KTN1 EBNA1BP2 SH3BP5 CYB5R1 APOC2 BBS4 VMO1 TIFAB SOS2 ECI2 IFI44L FYTTD1 SLC25A28 EIF6 COL1A1 UPF3A RRM2 ATF4 SAT1 RPS18 EEF2K DCTN2 ZBED11 PCYT1A NBN FCGR2B ARL6IP1 MRPL4 MESD SLC25A32 MCMBP FCGBP EMP2 IL10RA HP1BP3 CNRIP1 PDCD1LG2 TUBA1A BPHL APMAP IDO1 CDC73 CALR RPL7A HNRNPA3 VDAC1 TGFBI NINJ1 PSMB8 MRC1 PBXIP1 IQGAP1 TUSC2 CDC26 CALM3 SERPINA1 BBLN CYTL1 PRPF3 CLEC2B MT1F BCL2A1 ZBED1 ARL4C JKAMP PCLAF ANXA2 IGF1 QDPR SRSF8 HLA-E PVR POLR2J2 DBI PCDHGC3 APOL2 PSME1 HLA-DPB1 RMDN1 UBE2D1 CHCHD6 AKR7A2 HPSE DNAJA1 ADPGK ATP5MC2 RNF115 ANKS1A ANXA7 ATRX CDK5 CCT7 LGMN TXNRD1 OSBPL11 IL6 TM6SF1 PNO1 CFH HPRT1 GPR84 PSEN2 HLA-F RNPEP SERPING1 SNRPG NTMT1 DENND2D LRPAP1 HACD3 SYNGR2 PLXND1 MZT2B PSMB4 ARHGEF9 NPL STOM CD36 CUTA GPR34 PXMP2 PIGX TAP1 ITGAE PRKCD TXNL1 CBR3 MTHFD1 SFXN2 SLC1A4 HPGDS IL1RN CXCR4 SLAMF7 TMEM179B CYTH4 SFT2D2 NUPR1 H2AZ1 OTOA FRA10AC1 EIF5A CTU2 ENOSF1 VTA1 SH3BP2 TESC POLR3GL RNF34 LYPD1 GMFG KIF22 DPH3 PHF11 FEZ1 ARPC1A CD320 TNFAIP3 IFIT3 CSF2RA GIMAP7 GLRX PTGIR NT5DC2 PNKD RPS10 PUM3 RAB39A RAB42 LAPTM4B CYFIP1 HSP90AB1 CCT5 STOML2 RPL36A MPEG1 PPP4C EPN2 ICAM1 CCL19 NAA20 SPSB3 BRD8 POLD1 FLAD1 DR1 NUSAP1 SMC2 GPR85 PLA2G4A CD28 SLC18B1 SCAMP1 TSKU APBB3 FGL1 B3GNT8 FAM13A CPM RABGGTA FAM241A MT1X XRN1 TIMP2 GOLGA8A LRMDA RAB1A CCL8 MBP TMUB2 PLGRKT TLE1 NQO2 STX4 SUPV3L1 DYNC1H1 TFG HS3ST1 ADI1 UBE2L6 OAS1 EAF1 TIMM17A FADS1 GIT2 TPCN1 CSTA CTNNBL1 KIF13B ACBD5 AOAH LIMK1 PIP5K1C APLP2 SDC2 DMAC2 DAB2 SLAMF8 SLC6A12 NUP93 PPP4R2 MIA3 GPAA1 LXN VWA5A SNX2 DISP1 KYNU MPV17 CCNDBP1 DBNDD2 SLC71A1 TRAM1 SNX10 DOHH ACTR3 IP6K2 TRIM32 HSPA8 ATP5F1B DENND1B SLCO2B1 ALDH9A1 PPIA VASN PSMC1 HAVCR2 CD40 AARSD1 PSMD12 ERCC1 RAD23A HS2ST1 BST2 PAQR8 COX4I1 CCNYL1 ITSN1 AGPAT3 MRPL27 NUB1 PPM1N ALOX5AP JAK2 VAMP5 IFIH1 SNX29 SPI1 PPARG USP2 CXCL8 VEGFB CASP4 SRP19 SRGAP1 CASK PALM2AKAP2 NOP16 GCLM RBM14 EIF4A2 MRPL32 RHEBL1 IFI35 SELENOS CEBPB NUP62 ALDH1A2 ACADVL IGFBP4 PDRG1 BBX RAB5IF GSPT1 NUDCD1 LGALS1 NAPA SH3BGRL MCM6 TMEM140 CEP15 GRB2 CCT2 EBI3 NBR1 RPS15A NSFL1C PSMA4 FPR3 PDIA6 SERPINB8 CBS IRF9 HMGN2 IKBKE MMP9 GPNMB TFEB TOR1A TMEM86A FARSA CFB TBC1D15 PIK3R3 RNF181 ABRAXAS2 CHI3L1 ATP2B1 CDKN1A APOL6 P2RX7 RPL23 PANK2 SPATA7 EIF1AY RASAL2 ARG2 PPP3CA BCL7B NMI NUDT1 GOLGB1 RAB11B HILPDA IL6R SOCS1 CENPC DCPS EMC9 SLC23A2 PEF1 NGDN LYAR TPM3 GNG7 CLTC IFITM3 LILRB5 PPA1 RBCK1 GABPB1 MT1G INSIG1 SARAF APOC1 GLMP TMA7 OSBPL8 HOXB7 CCDC28A CD48 CALHM6 BSG RNASEK GLIPR1 GAA ATP6V1A PFKP GGTA1 SCAMP3 WDR1 SZRD1 VOPP1 GPX1 WBP1 EIF2AK2 RHBDD2 PRXL2B NAMPT MPC2 CYBRD1 POLR3D C1QB RPL10A MZT2A ISOC1 ENG SCO2 SCP2 LAMTOR4 LGALS9 ECHDC2 TMEM273 TNF UQCRFS1 FAM219B CBX5 HYPK AP2S1 C1orf21 CHLSN PSMA5 PAK1 UBE2A UQCRB PARP11 IL27 CTR9 CDC42SE2 HEXA ASS1 GAMT BIRC3 UTP6 FRMD4B S100A10 NDUFA2 SGPL1 S100A4 NRN1 CEBPD RFK TSPAN4 PTGER2 FCGR1A GLRX3 DRAM1 NCAPH POLR3H MRPL47 KLHDC3 CD302 RAD51AP1 NRBP1 MRPL38 OAT RGL2 RNF213 LY86 EIF4E2 HLA-DQB1 CSF2RB ARL17A TSPAN31 TNFRSF18 SUMF1 CLPP IKBKG GK CCL7 USP18 RPL14 LDHB PSMD6 RMDN3 SRI ZNF672 STAMBPL1 RFX5 TSEN34 RETN IFI30 ERCC4 CD4 FLNA S100A8 TRIP4 PSMD14 ME1 MCFD2 ARF1 TSR1 GIMAP5 BLOC1S2 NBPF1 FDFT1 AP1S2 TBC1D17 PSMD9 PIM3 SLTM HELLS CD84 CCNB2 PSMC2 POP7 FXYD2 TRA2B GNAQ ZFTRAF1 RPL10 TCF4 ID3 PSMB2 OPTN RNF149 WWP1 RIN3 RUNX3 CASP7 RPS21 IRF2 HIGD1A SMARCA1 TSPAN13 ACTR6 JUP C3AR1 TMSB4X MARCHF1 FBXL5 TBCB RBM8A MRPL19 MIS18BP1 BORCS7 TOP2A RPS23 AGPAT4 FCGR3A DEDD TMEM97 OGFR IDH2 COLGALT1 SCO1 S100A9 SPOUT1 PAFAH1B1 SQLE EIF1AX PAFAH1B3 CHP1 BATF2 CYCS CD180 PSMA6 ENTPD1 MXD4 TMEM14C ELMO2 PUF60 PLIN2 RPS5 RGCC FRG1 AKIRIN2 EIF5 DPH2 PLAAT4 DPP4 XBP1 MT1H DNAJC15 SIDT2 RARRES1 PDE4B CHPT1 ENO1 TALDO1 TMEM80 RBM34 EPOP PDIA3 SLC25A19 IL12RB1 EGFL7 TRIOBP AIF1 LGALS3BP WTAP SEPTIN11 METTL1 HNMT POU2F2 SEPTIN4 HIBCH EVI2A KIF5B CA2 AIFM1 GSDMA KRT10 H2AZ2 CALML4 PSENEN TWF2 ABCG2 HAUS7 TNFAIP8 KEAP1 MX1 CD83 RPS28 OLFML2B NFKBIE UBE2F PECR SHMT1 BEX4 GBP3 AP5B1 SLC2A9 AP1B1 SP110 PIK3IP1 H4C3 TMSB10 CD53 KANK2 BTN3A1 MAPK3 SIRT7 FYB1 OAS3 MSN STAT2 CRYL1 CCNI NOC3L AK6 MYOF PTGES3 RPS3A PSMA3 CCL15 CCT8 RPL32 ATG4C UBXN11 NAP1L1 ETV7 SWAP70 MGAT4A FSCN1 SOD2 PSME2 ASF1B PPP1R11 CD14 TRIM14 DENND4C TMC6 ACE PRMT5 RDH10 AHI1 CYP27B1 TOX4 ITGB1 TMEM109 P4HB VNN1 CCND3 TMX1 PLD3 MDM2 HAUS4 BCKDHA CD52 NME6 NOP2 ATG16L2 INSIG2 ALAS1 DRAM2 ARID5A GRN SHC1 RHOQ NEK6 LENG1 SNRPA1 RNF24 MTF1 TCEAL9 PSTPIP1 TTC3 RAB32 SCARB2 RAN GIMAP2 TYMS PCSK7 ATF5 MYD88 RPS13 CHIT1 CCDC50 CERS4 GCHFR RPS17 PCMT1 NUDC FOLR2 IRF1 TEX261 SNCA DNAJC2 EIF4EBP1 PARVG SLC25A33 GSTO1 HSPA4 EPSTI1 CEMIP2 ARHGDIA LRRFIP1 MACROH2A1 EIF2S3 PLEC ABHD14B PON2 PDGFC C4B_2 PSMG2 NDUFA9 RPL12 FGL2 FERMT3 CENPF SLC46A3 TXNDC12 RPL37A PSMA7 RPL3 RBL2 POMP DAXX COX16 C1S CNPY3 AVPI1 SNRPB NPC2 CCDC170 TNFRSF1B MSRA OAZ3 PPP1R21 GIMAP8 RRP7A NDUFAF4 C5orf15 SELPLG TCP1 CREB3L2 U2AF1 COQ2 LY96 SULT1A1 CUX1 TFRC MOB4 GNAS GNPDA1 TLN1 WDR91 GPR183 IL17RA UBE2G2 CIITA VDAC2 CAMK2D TCN2 TM7SF2 RPL23A PLK1 RPL15 EEF1G SSBP2 MGLL SCAND1 TK1 ATF3 COLEC12 CLEC11A TM2D2 MED10 DUSP3 MYO9B POLRMT TRAFD1 GLUL APPL2 GART TSLIG3C CCL3L3 PARP10 MS4A4A CARD19 TIMP1 EGR2 EIF2S2 GPD1 CHD3 GAL3ST4 FABP3 KLHDC8B GSDMD APH1B CHCHD7 MLKL ZBTB44 COTL1 PRCP PPP1R15A MTRF1L NAA25 PRDX2 DPEP2 GSTP1 ANAPC11 NMRK1 ATAD2 GPRC5B JAML GLRX5 CTDSP1 IFITM1 TWF1 CD99 UBA52 KIF20B TUT4 SMIM12 HAT1 ASB1 ALOX5 ATP13A2 PROS1 BNIP3L PPM1M C12orf43 FBXW2 SLC35A4 RBBP7 ANXA6 INHBA PLTP CARS1 ENSA GNPTG C3 BOP1 S100A12 RPL41 FKBP4 EMP1 TMEM69 FABP4 NAV1 ZNF641 GCNT1 APOL4 MEF2C PRDX3 MYL6B AKR1B1 NEFH LTBR FXYD5 LMF2 ABCG1 PPAN MARCHF9 ZNF267 RPS27 DUT FBLIM1 GALNT11 MAGOHB CDKN2C SELENOF PLA2G4C MAD2L1 DERL1 RSU1 CLNS1A PDCL3 NINJ2 CUL2 AMY2B C5AR1 SMS ABCA1 ACTG1 EIF4B CH25H GLB1 VNN2 TMEM123 PSTPIP2 TRAPPC6A STAC CXCL5 COA7 SIGLEC10 CCNL1 ACP5 FCHO2 ANKRD36C SFPQ PSMB9 FARP1 HIRIP3 MS4A6A MR1 SESN1 GPBAR1 SEMA4A DUSP23 DNPEP NIBAN1 APOL3 TNNT1 SPINT2 MAP1LC3A NAAA DDX23 FCMR ACTR10 ARHGAP4 CCR1 ABHD16A CNDP2 CCND1 CCNB1 RPS7 HAAO MKI67 SRSF3 CSTB LRRC39 RPS12 ATP6AP2 CD37 VRK2 P2RY6 LRRK2 TAPBPL CDCA7L XKR8 MOB1A TIMM44 SPC25 MCRIP1 PARP9 RPL31 PSMB3 SCARB1 TNFSF10 HSD17B14 PWP1 LPAR5 XAF1 PRDX1 VCAM1 HCAR3 MYL12B PSMD3 NCK2 PTPN6 RCN1 IL4I1 MDK TECR C3orf38 DEAF1 TBXAS1 SLC7A8 PANX1 CALCOCO2 SPATS2 CTNNAL1 RAB10 PLOD1 NOL7 FPR1 ADA VAMP8 DYNC1LI1 SH3KBP1 STX11 ORAI3 RPL13A CXCL1 HMG20B NAA15 TSPAN3 SPTLC2 GATM WARS1 CDC42SE1 PCNT IFIT5 CHMP5 ACSL5 ATP6V1G1 SQSTM1 RNF130 MS4A7 STARD4 TMEM150A ST3GAL5 CYC1 AAMP STAT3 ALDH2 SAMHD1 DENND2B NSMAF NICOL1 DEXI HAPLN3 SNRPA AURKB CALM2 ITGB2 SGTA PRMT1 PLBD1 HLA-DMA MRPS7 MYL5 HLA-DPA1 ARMH3 ANKH C1QC PSIP1 UPP1 MNDA VDAC3 RAB3IL1 ACTN1 ME2 DHRS9 HADH DIP2A SRSF7 GIMAP6 HSPD1 CDCP1 SOCS2 KLF3 SLC1A5 CEP57 MAX TMBIM1 AKAP9 PTPRO PTGR1 CCNG2 AP2A2 HMMR RAB24 RELA CD99L2 ILK PLBD2 RPL29 ITGB1BP1 FLOT2 QPRT HLTF CAPG FAM174A NECTIN2 CD33 PDCD10 TMEM243 HSBP1 DTNB HNRNPA2B1 RPS24 MYO5A SLC50A1 SPNS1 FTH1 TNIP2 ZFP36 IFRD2 TUBA1C KCNJ5 PTPRC HOMER3 HSP90AA1 PILRA TUBG1 BTN3A2 ADGRE5 ATG12 MCM7 SDHB SPPL2A RPS3 FAM110B DELE1 GRK3 PABPC1 SDE2 GCH1 PMP22 KDM7A PSMB10 HS3ST2 SSBP1 SLC35E3 PFDN2 SERINC1 RPL11 ANP32A CHCHD4 RAB35 PWWP2B HLA-A PRSS36 FAS PRPF31 IKBIP AHNAK FUCA1 LILRB2 PHF23 PET100 PPT1 RNASE6 USP15 GRWD1 TIMM10B HLA-DOA ETHE1 UBQLN2 AFDN GBP2 REEP5 ISG20L2 FASTKD4 ARHGAP17 ABCC3 TCHP DSE DCSTAMP EPAS1 CDC20 CXCL11 IL32 ATP1A1 SERTAD1 BMAL2 TANK RPL26 ATP6V0D2 DTX2 PLEK SLC5A3 MCCC2 DUSP5 FIS1 RPL18A ASCL2 FAM177A1 FEN1 SIRPB2 TRIM26 OS9 RILP CTSC HSPH1 ZC3H12A PLXDC2 BMF PTCRA STAT1 ARRDC3 HERPUD2 VPS4A EZH2 ADAM9 GBP1 RAB18 SIVA1 EEF1A1 PHF19 CYB5A GOLIM4 FBXO22 ATG7 IRF7 SUMO3 CCSER2 SMAP2 TST ACSL1 CIBAR1 RPA3 DDX60 ROGDI CD163L1 ITPR2 SLC29A3 HSD11B1 ATL3 KLF6 EED EIF2S1 PDK2 OPN3 SERINC5 MDP1 SHFL NR1H3 CCL1 SIGLEC15 BEST1 ZNF326 MPST TNFSF15 WDR74 NBL1 ITGB5 SPP1 DNMT1 ARHGDIB PDK4 KCNAB2 OLFML3 CAT UCP2 PLEKHA1 HLA-C IL13RA1 IL31RA ZWINT UBE2T C1orf122 NUCKS1 SLC31A1 SCARF1 TOR4A TMEM11 FAR1 BEX3 STX10 OTUD4 RPLP1 CSF1R UBXN4 GRAMD4 ADIPOR1 RWDD1 RFC2 NDC80 MYOZ1 AQP9 UBL3 FGFR1 NAGPA SLC27A1 RSAD2 RAPGEF2 ARFGEF2 RPL22 GRIN3A HIBADH C1orf54 SNX17 ACAT1 KCTD7 NAGK ZNF385A RPL21 F11R TSPAN7 ST6GAL1 TMEM106C FBXO6 VPS9D1 MAPK13 NEDD9 S100A16 FBP1 STAB1 CAMK1 HERC2 PTPRE SECTM1 TMEM87A LYZ PSMB6 EEPD1 MOB3C SNX20 MLF2 CMPK2 DMAC1 JADE2 RPL6 CCL2 L3HYPDH SRXN1 PINK1 CD47 ODR4 LYPD5 TMEM170A SLC2A6 HSP90B1 VCF1 C1GALT1 PRKDC CENPM MAN2B1 AHCY TMC8 RNASE4 GCLC SIN3B B2M TREM2 RPS2 SNRPB2 NIP7 PGD IRF3 HEXB CEACAM21 RRAGC MRPL44 PLAUR RB1 PSMB5 NEIL2 XPNPEP1 CYP27A1 H2AJ KDM3A APOO ABT1 CRIP1 REXO2 PSMA2 PPIH LPCAT2 RAB8B CXCL9 RPL27A ARRB2 CENPP C19orf12 LIMK2 TTYH3 NTAN1 EHD1 GPATCH4 PMFBP1 C1orf162 LSM10 GPC4 RARRES2 IMP3 GNS MRPL9 CTSO EIF4A1 BID PSMD1 HSD17B4 MRPL1 TAX1BP3 SPART CHCHD3 OAS2 IFIT2 PABPC4 FBXO7 RAB5A SELENOP TRIM56 UBD SYK MPP1 SAMD9L UBE2L3 SRPK2 HNRNPM BIRC5 TPMT MYL12A CRYBB1 PSMF1 SQOR YPEL3 ERLIN1 DUSP6 ANAPC15 VSIG4 SREBF2 S100B ISG15 HERPUD1 SCPEP1 SHOC2 ADGRE1 RIN2 PTK2B PTMS PCYOX1 EIF4A3 RAB11A CUL1 CYSLTR1 GPX4 TRIM21 MT1E SMPDL3A PLAAT3 ZFP36L1 ABCC5 MRPS18A GUK1 STAT6 CBR1 WDFY3 MICAL1 ALDH6A1 ARMC9 TIFA INKA1 DNAJB1 CRTAP HARS1 LTA4H CCL13 G3BP2 WDR46 CLIC1 SCN9A LYN PXN CASP1 TLR5 HMGB1 NT5C3A GBP5 TIPRL PKMYT1 RRP9 GIMAP4 BLVRB CDK1 KARS1 FBXO17 TNFRSF12A RNF145 LACTB COXFA4L3 A2M COQ10B SAR1B NDUFB11 TAP2 RTN3 PCGF5 BAZ1A ARPC2 PPP1R1A ANKRD22 RPS6 SRSF2 DCXR HLA-DRA AP3D1 DESI1 SAP18 TANGO2 SUB1 RGS10 SF1 RPL34 STX12 EMP3 LUM SMC4 PSAP RILPL2 ASAH1 CD38 RPS9 ADAMDEC1

Column: mmc2.xlsx-Summary_DEGs-Control_vs_AB_FC
Genes (83): EBI3 SLC48A1 CYP1B1 RRM2 DHFR SCIMP CDKN1A MT1H RAD51AP1 AURKB RIT1 H2AZ1 MARCO MT1G GINS2 MT1M PRDX1 MKI67 AK8 MT1X CALR SRXN1 FUOM SLC7A11 GLRX FCMR CDK1 NUSAP1 CARS1 SQSTM1 TXN TDP2 F13A1 UBE2C MT1F RAB5IF PPM1N CLSPN PIR MT1E MT2A ME1 ASF1B CCL15 RNASE6 STMN1 EIF5 MMP9 GPC4 CSF2RA RAB10 SPINT2 CBS DUSP6 TK1 MLKL MS4A4A TNFSF13 CENPM CHI3L1 TALDO1 TXNRD1 EMP1 ENTPD1 PGD TKT PCLAF MT1A STING1 FCGR3A CDK5RAP2 NCAPH OSGIN1 TYMS SERPINA1 NQO1 FABP4 MCM7 PHF19 PXMP2 AIF1 S100B ALOX5AP

Column: mmc2.xlsx-Summary_DEGs-IFNg_vs_IFNg_FC
Genes (55): CYP1B1 SLC48A1 TALDO1 NQO1 MT1H ME1 MT1G MANF CTSH PIR C3 PGD MT1E MT1F AOAH MT1A EMP3 MCM7 FCGR3A SRXN1 NUPR1 TDP2 UBQLN2 TNFSF13 SQSTM1 TGFBI IFNGR1 CDK5RAP2 TXN PLEK PLAAT3 IGSF6 CXCL9 RGCC HEBP1 CCL15 MAN2B1 C1orf122 HSP90B1 MT1M IGFLR1 CHI3L1 TXNRD1 CXCL11 CDKN1A CD44 P2RX7 EBI3 MT1X BLVRB A2M RNF34 ENTPD1 DNPH1 NRP2

Column: mmc2.xlsx-Summary_DEGs-AB_vs_AB_FC
Genes (91): CDK1 TYMS PHF19 CDKN1A MT1E PCLAF HSP90B1 OSGIN1 PLTP CTSH MT1F GLRX PPIB COMMD4 RAB10 TALDO1 SLC7A11 EIF5 RAD51AP1 NQO1 GLIPR2 TNFSF13 SQSTM1 RRM2 ASF1B TK1 TDP2 GSR TMSB4X ALOX5AP GPR84 PPM1N PAFAH1B1 DHFR SIGLEC10 ZWINT AIF1 TXN MT1M ABCG2 CLSPN GINS2 MRFAP1 AURKB SPP1 CYP1B1 MT1X MT2A ME1 MS4A4A PLA2G2D TKT DNASE2 CAPG SRXN1 MT1G LY86 CDK5RAP2 UBE2C TSPAN7 NUSAP1 GPBAR1 CHI3L1 NCF1 MAP1LC3A FCER1G H2AZ1 STMN1 TSPAN4 FCGR3A CALR PIR MKI67 FEN1 XBP1 CCDC28B VSIG4 ACOT7 PGD MT1H MT1A SERPINA1 CENPM IFITM2 PAICS BCL2A1 FSCN1 TXNRD1 NQO2 S100B EBI3
